Source: Rummagene, which extracts columns of genes from supplementary tables. Genes are given as human symbols even where the study used another organism, and not in the table's order.

Genes (8): EREG ESM1 ITGA5 MEI1 PEAR1 RIBC2 SLN SYCE2
Column: medscimonit-25-10105.nxml--Gene_symbol
Caption: Genes with non-zero coefficient in the elastic net regularized Cox proportional hazards regression modelITGA5EREGSYCE2SLNMEI1RIBC2PEAR1GATSESM1

Paper: PMC6948288
